Source: Rummagene, which extracts columns of genes from supplementary tables. Genes are given as human symbols even where the study used another organism, and not in the table's order.

Genes (8): NTRK1 NTRK2 NTRK3 PDCD1LG2 PTEN RAD51 TP53 VEGFA
Column: 12935_2025_Article_3989.nxml-Table_3-Genes

Paper: PMC12522666
